Paper: PMC5909256
Source: Rummagene, which extracts columns of genes from supplementary tables. Genes are given as human symbols even where the study used another organism, and not in the table's order.

Column: 12864_2018_4671_MOESM1_ESM.xlsx-Sheet1-List_of_Cancer_Related_Genes
Caption: literature, publicly available screening panels, and analysis of publicly available data sources (Additional file **1**)  Dataset S1. List of cancer related genes. (XLSX 92 kb)
Genes (2001): IKZF3, CKS2, CCN6, MLF1, KLF6, MYO18B, PTPRK, PLK2, HDAC4, SDC4, DNM1, PAX6, EPAS1, ELOC, SDHD, LMNTD1, RNF213, KLHL6, CCNC, MDM4, PDP2, IRF3, SMYD4, ALOX15B, CD70, TRIM62, PTPN20, KRT19, DEK, TGFBI, SHTN1, PNN, LOX, SLC19A1, ZCCHC8, MCC, AIMP1, AKT1, DCUN1D3, STAT4, TPMT, MED12, ITGB3, MNT, DUSP16, TRIM33, SRY, UCHL1, LZTS1, CNBD1, USP2, MCM9, SF3B1, HSP90AB1, ABCC10, XRCC5, PPM1A, NKX2-8, BMP10, FOXP3, PARP4, ROS1, SH2D1A, NFYA, SGK2, MAP3K4, HDAC1, SLC45A3, CANT1, PAFAH1B1, BMP2, VSNL1, STAT1, RARB, MSN, EGFR, FGF14, EBF3, FABP3, PEG3, FGF6, GLIPR1, ZC3H10, CDK12, PPM1D, HBP1, CTNNA2, VTI1A, PCBP1, RASSF10, ITGAV, P4HB, TRAF3, FOXA2, RNH1, LRP2, SLC34A2, DIAPH1, SS18, CDC14B, BEX2, SLC22A2, BCL7A, EPHB2, ATF2, CDH4, HLTF, CCDC136, SAFB, DLEC1, H1-4, PPP6C, PPP1R1B, IKZF1, CTDSP1, NR2C2, BLCAP, GSN, SAMD9L, ADAMTS8, ABL2, SALL4, FLT4, FNTA, AIFM2, RPS6, ELOA, HOXB13, ZBTB18, NCKIPSD, SKIL, MAF, CNTRL, NKX2-1, PALB2, ACACA, UMPS, CD79B, FANCF, IL17RD, KLF4, IGFBP4, UFL1, SMAD2, JAZF1, YWHAZ, ZNF292, PDCD1LG2, STRADA, FANCA, DEFA1, IL7R, RPL10, CDKN2B, MBD4, BCL9, PRKCG, PPP3CA, CYP2C19, SERPINI2, CD74, IRF4, TOP2A, USP11, PRKX, RIT1, CSF2, OTUD7A, CXCL10, TBX3, SMO, GTPBP4, TGFA, PFN1, SOD2, CDC25C, ROR2, NR4A1, TP53, DCDC2, POLE, HFE, PTCH2, QKI, SH2B3, NRP2, GADD45B, MAD1L1, EGR3, EPHA7, PLK1, WRN, SLC39A4, BCL2, SHPRH, NEIL1, TBK1, E2F1, ING3, CHD5, CXXC4, BRF1, E2F2, STAT5B, SIRT3, ACKR3, VIL1, L3MBTL4, DICER1, PTPRB, BMPR2, HTATIP2, ARHGEF12, CSNK2A1, RBM5, CLU, SH3GL1, CD4, ROBO4, EPHA1, PTP4A3, P2RY8, AMER1, UNC5C, CYP17A1, TGM3, MARVELD1, FADD, APCDD1, ZRSR2, DMTF1, GJB2, KRIT1, PDPK1, NME1, RRAS2, SPRY2, SPINT2, ATRIP, NEDD9, UBE2QL1, PAX8, KTN1, HRG, CBX5, BCL6, RAF1, TRRAP, EPHB4, EWSR1, GJA1, TERT, TIPARP, PPME1, TYMS, CYP3A4, SDHAF2, AKR1B10, ELANE, RASL11A, RAD51B, MLLT6, CAMTA1, CHUK, TFG, ROCK1, ATRX, CRIPTO, PSMB8, MED23, ILK, PBX1, POU2F3, TNFAIP3, ALKBH6, KEAP1, GRIN2A, ALDH2, RIGI, GATA3, ADGRA2, WEE1, KMT2A, FUBP1, MLH1, PPP1R11, GTF2H1, DLK1, CYP24A1, KIF1B, IFT88, DDX10, POU5F1, RPS2, CARD11, NFATC2, WNK2, GBP1, CLP1, EPHB3, FOXA1, RPS6KA6, ZMYND11, CD79A, WASL, NRF1, BRSK1, HOXC11, RBBP7, FCRL4, FOXL2, HOMER2, CDH18, VPS53, MUS81, ARB2A, HOXA11, H3-5, RINT1, H4C9, SPHK2, REV3L, BHLHE41, LXN, DUSP5, MOB1A, NAPEPLD, TPX2, COL2A1, AFF1, RPS6KA1, BAP1, MYCN, SMARCC1, KCNJ5, PLAG1, STK3, SOX7, B2M, PAK5, MDM2, HOXC13, SOD1, SOS1, IGF2R, SIAH1, RBP1, PSIP1, NAV3, JAK1, KDM5A, WDR11, FGFR4, RASSF1, PPP1CA, NBN, PPP2R5A, DOK1, CENPL, PTPRT, NUMB, DLG1, DIRAS1, LIN9, KDM5B, JUP, BIRC3, DKK1, IKBKE, SPOP, KMT2B, GLI1, CRLF2, PRKCA, EDNRB, NBPF1, ABCB1, THRB, STK38, DAB2IP, SHISA3, PCGF2, CYP1B1, PAK3, RAP1GAP, LATS2, DCTN1, TPM1, AKAP9, RNF43, GKN2, SRPK1, LSM14A, EXTL2, CDH12, MTMR1, CCNE1, EI24, PIAS1, RUNX1T1, IRAG1, OSGIN1, CSF1R, MARCKS, CYB561D2, DPH1, DUSP10, ATM, IGFBP5, EAF1, SIN3A, TGFBR1, SFRP1, NCOA2, CACNA2D3, PANO1, DUX4, FCGR1A, TRIP11, PTPRG, DNAJA3, GNB1, TCF4, NR1I2, RPN1, MAN1B1, CDK6, GREM1, PAWR, PPP5C, BIRC5, GID4, SNX29, MIA2, RXRA, SOCS1, TIE1, VIM, TNF, CCND2, ATIC, KLK10, RUNX3, HES1, HDAC6, VEZF1, APAF1, SHQ1, TSHZ2, PTGDR, CABLES1, PMS2, ACVR2A, MEF2B, TSHZ3, EZH1, TREX2, LIG4, SSBP2, PTK6, FYRD1, USP4, MCPH1, FRK, RASAL1, EIF4EBP1, TRIM27, POLH, TPTE2, NCOR1, GRINA, CDC27, POLQ, SEMA3F, CTCFL, PANX2, CIP2A, DOCK8, TMPRSS11A, ACP1, KLK6, SNIP1, RPS15, KIAA1549, TCF3, SMARCB1, LRP1B, PRKAA2, ERRFI1, NGFR, FHIT, BCL2L11, PHACTR4, HDAC2, PRODH, CDKN1A, SETD2, INTS6, HLA-DRA, FGFR3, BTG2, UBIAD1, RITA1, CTDP1, EMP2, RRM1, PF4, S100A11, NFKBIA, CNBP, LATS1, OLFM4, PGRMC2, PKNOX1, XRN1, MSI2, MAX, TLX1, MLLT11, CST5, RNF144A, NIN, MAPK13, ADAMTS9, RSF1, LRRK2, GADD45A, S100A2, DUSP6, APOBEC3B, RARA, PLCB3, ETV4, ACVR1C, TOPORS, PKD1, EIF4A2, TMEFF1, AMH, MTUS1, UBE3A, CD1D, MRTFA, ARF1, ATF1, NQO1, CAMK2G, NOTCH1, SEC14L2, AIM2, ZNF384, RHOBTB2, GABARAP, ARG1, FLI1, U2AF2, SDHA, TIMP1, SDHC, BMPR1A, PPP1R15A, MAPK8IP1, ERBB2, HOXD13, GPHN, TCL1A, ACO1, CRTC3, GSTP1, ZNF703, FLT1, INPP4B, EPHA4, SLC4A1, MTMR7, CLK1, ZFHX3, CDC7, SIRT4, TRA, FBXW7, RHBDF2, CLDN23, CAPG, RBM6, MAPK3, MNDA, RCHY1, NCOA1, ANGPTL4, PCDH9, UGT1A1, AXIN2, RANBP9, PNRC1, FAT4, CDK2, LRIG1, PPP4C, GNA11, FGF13, GATA5, LMO1, SH3GLB1, CCDC154, TYR, KAT6A, MTMR6, NFE2L2, TUBB3, VHL, HECA, FBXO31, UBE4B, PRCC, CAMKK2, PHF6, G0S2, EZH2, MINDY3, DDX6, MAPK9, HACD4, AHNAK, ARL11, FZR1, SH3GL3, NPAS2, CCNB1IP1, TNFRSF14, GNAT1, LTF, PRDM5, NUP93, ATP1A1, COPS2, HGF, CEP76, SRGAP3, MAGEA1, PINX1, HEPACAM, HMBS, KDSR, LLGL1, ALDH1A2, PRKAG3, SOX17, HACE1, PIN1, SRSF3, SRPX, COL7A1, HIVEP1, BTG1, GAB2, LSAMP, EME1, TUSC2, RMI2, CSNK1D, FANCI, SMAD3, PAK2, HASPIN, COX6C, NNAT, FGF4, CUL2, TTF1, FNTB, TIPE2, WWTR1, SMARCA4, CDO1, TAGLN, PTCH1, NTN4, PCDH17, STUB1, SLCO1B3, PIK3C3, HDAC3, LRIG3, PPP2R2B, CXCR2, TPM3, ACSL6, EML4, CYLD, GNAQ, PPP2CA, ACHE, TSC22D1, DAXX, BRWD3, DAPK1, STMN1, ANXA1, CITED2, GUCY1A2, TIMP3, HSP90B1, GATA4, BARD1, STK10, NDRG4, RPL5, ZNF217, EP300, NUTM1, AXL, FCGR2B, BRCA1, MADD, ERCC3, CHEK1, ABCG2, ZFP36L2, THRA, DUSP1, NSD3, XRCC1, RB1, FAH, U2AF1, EZR, SMARCA2, CD82, TAL1, PDGFB, SET, FRS3, TGFB1, RPA2, TENT4B, ATR, RALY, PIK3CA, NDST4, DKK3, CDK5, CBFB, ANXA7, RPS6KA3, RPL22, CUL1, MC1R, ESR1, PRF1, IGFBP3, MTMR2, HAT1, ALPL, SMARCC2, BNIP3L, KAT5, CCND1, WASF3, BCLAF1, IGFALS, NAPRT, RNF8, STAT3, SOX15, SIRT6, PEA15, ECSCR, SP1, GSDME, CNN1, CNTNAP2, SOX9, TP73, INHA, IGK, SSX4, DDR1, CEP89, MAP4K3, ERCC1, TRIM35, MAP3K15, CDX2, IGF1, TP53I3, ITPA, EED, CDC73, CDK8, SF1, TOP1, SPI1, RHOA, MAP4K1, RUNX1, ASCL1, SMC1A, SFRP5, HLA-B, MZB1, WHR1, TRD, MLLT10, WDR48, RPA1, BIN1, CLDN1, RPS11, SCGB3A1, DDX43, MNAT1, TCEA1, YAP1, RAP1GDS1, ARID1A, SLIT2, ACVR2B, ALPG, TLK2, POLK, GNAS, FANCE, FH, PDSS2, RAD51, HEY1, DEFB1, PRKAR1A, GMPS, ONECUT1, AJUBA, LRRC3B, DNMT3B, NUP214, MAP3K13, ARNT, PRKCE, PRKACA, GUCY2C, GATA1, ARHGAP26, SIRPA, APC, SOX4, LITAF, MIA, CPNE7, FSTL3, NKX3-1, PPP2R5B, RUNX2, CTNND1, HAVCR2, RAB1B, DCC, ADARB1, EPHA8, RASL10B, CDH5, ITGA7, FGF10, EIF3E, MT2A, PAX7, CLTC, ARAF, PRKN, CBLB, VWA5A, CRNN, ADNP, H2AX, MSH6, MMP2, ELN, KLK2, STK11, RASSF8, PRSS1, NR4A3, HNRNPA2B1, ELL, TTL, NUTM2B, VEGFA, DIDO1, CACNA1D, ZEB1, DNMT3A, PIM1, FAS, DOCK1, LEFTY2, NTRK3, ITGA5, ING5, RANBP10, CSNK1A1, PDCD4, RAD52, CASP2, DCLRE1A, AGTR1, IRF5, SPRY4, ZIC1, DNAJB4, BICRA, XRCC6, MTHFR, ODAM, HIC1, CADM2, CAMK1D, CREB3L2, RNF40, CDCP1, KRT18, ZNF331, DFFA, OPCML, ACVR1, TES, NIT2, DPYD, GAPDH, HNF4A, SIRT1, TRIM15, FGFR2, CCDC6, ST7, SALL2, EGLN3, ELK4, B4GALT3, MDH1, FKBP1A, SYNM, IGF2, RBBP8, BIRC7, HERPUD1, EGR2, UIMC1, BCR, TBC1D12, TBL1XR1, ATF3, SAFB2, DDX3X, BABAM2, THBD, STAT5A, DNER, RNASET2, PAK1, DDX5, XAF1, PDX1, DROSHA, PLXNC1, CTNNA1, BATF2, DACH1, DIS3, CDC42, EGR1, MTCP1, RAD21, NUTM2A, IL17A, EDA2R, CCAR1, SLC5A8, SFPQ, BLID, CTCF, DACT1, CTDSPL, SP100, IPO7, LRRC4, PDLIM4, PIK3R2, CAMK2D, SFRP2, AKT2, PKMYT1, AHR, PDE4DIP, RSPO2, DOT1L, ISG15, RPS10, SMCHD1, MUTYH, CPB2, RSPO3, TMBIM1, PRLR, DPP4, XPO5, PRKACB, RND3, IRS2, CXCL12, PTPRD, REL, TOM1L2, TCHP, GSPT1, TWIST2, ETNK1, BRD7, PRKCD, PTTG1, CUX1, CCND3, PPFIBP1, MAFB, PPM1B, CTNNB1, ARFRP1, PPP2R2A, EBF1, XPC, CYP2C8, USP12, PCDHGC3, WFDC1, TRIM24, H3C2, OMD, PPARG, FGF23, HRAS, BIK, CLIP1, MAPK11, IGFBP7, IRAG2, COMT, TBL2, TAF15, EME2, FXN, RAB11A, KMT2D, FANCB, PIK3R1, FANCC, GALR1, HOOK3, RHOB, FBXL13, FAT3, RET, AHCYL1, PIWIL2, ACVR1B, ZHX2, PYHIN1, PRDM11, PHC3, CREB1, SLC39A1, ESR2, CREBBP, H3-3A, CDK4, AKR1B1, SASH1, PRSS8, TNFSF9, NF2, ERBB4, DUSP14, IL24, MAP3K1, ABCC3, TSSC4, PTPN2, PNCK, ING2, TCF7L2, EEF1E1, SPARC, RASSF5, RBM14, CNDP2, WIF1, PSPH, FLT3, ING4, DDR2, DENND2D, PPP2R1A, GAS7, ERCC2, SOX1, CXCR4, FLNA, TNFRSF10B, RNF180, CXCL14, PRPF40B, PEBP1, NT5C2, SELENBP1, CADM4, SYT13, FGFBP1, TOP3A, MYOD1, NFYC, ASPSCR1, PHLPP2, SMC3, KIT, TMEM127, WNT5A, EPHB6, DUSP12, ERBB3, RPS14, RASA1, PDK1, PPP1CB, COL1A1, ARHGAP29, KLF5, TFRC, DCAF6, BCOR, PDGFRA, PCM1, MLH3, TEK, MAOA, FANCL, PSME4, CYP2D6, RNASEL, HTRA2, SRC, RTN4, CALR, BRIP1, H2BC5, MAP2K2, MARK1, MST1R, GOLGA5, HAUS3, LIMA1, SCRIB, STK4, INHBA, PAEP, IL2, TRIM37, DNAJB1, SPHK1, SPARCL1, ZBTB48, PRICKLE1, KL, NONO, AHRR, PROM1, ETS2, XRCC2, MAP2K4, GANAB, DAAM1, LMNA, MLLT3, CADM1, AIP, CUL4B, KIF7, PCDH8, NDRG1, MXI1, PATZ1, PDGFRB, KANK1, EPB41, PRDM1, OLIG2, XPA, BLNK, TSC1, WNT11, JAK2, SIK1, ANAPC1, PBRM1, TYRO3, PORCN, NTRK2, DUSP9, PGR, EAF2, TSPAN32, EPHA6, BMF, H1-2, RBM4, AURKB, PLAAT2, ASXL3, TAF1, MDC1, NOTCH3, RUVBL1, E2F3, BBC3, HTRA3, CCAR2, CSF3R, ACTA1, RBL1, POLB, LEF1, PHLDA3, LHFPL6, SFN, RAB40A, CARS1, ERC1, ETV5, DUSP26, ACY1, BCORL1, MCL1, PIK3C2G, HINT1, LPP, EXO1, GATA2, CRBN, DUSP22, BMAL1, DENND2B, CMTM5, BRD4, NT5E, USP9X, RAB7A, DAPK2, IER3, EIF3F, ESRP1, MITF, CSNK2A2, FANCG, CAV1, GNA13, DIRAS3, NCOR2, SSX2, ERG, CILK1, ABCC4, UVRAG, WAS, EFNA5, BMP4, HIVEP3, EGLN1, PHLPP1, WWOX, TLX3, RASAL2, CD44, MYCL, BRAF, WDCP, ZBTB7C, DYRK1A, NEDD4, PPP2CB, FCGR2A, CTNNBIP1, JUN, MAL, MAGEH1, EPHA2, YWHAE, BTK, DUSP2, DKC1, BCL10, DAPK3, DNAI7, MXRA5, KCNRG, USP8, FOXP1, KDM5C, LGALS7, CAP2, DEUP1, SYNJ1, PHB1, MUC1, ATP2B3, DAB2, CDKN2C, MGA, EMSY, FGF19, EXT1, TELO2, LHX6, PPP2R2C, SAA1, CDK2AP1, GSK3B, ROBO1, HLA-G, TSG101, RICTOR, PPP3R1, ERCC4, RAB25, PPM1G, KAT6B, IL6ST, JDP2, VDR, STAT6, SRSF2, NF1, MT1M, RPL11, TANK, MAT2A, CAMK1, TLR4, CXXC5, TRIT1, AJAP1, ASNS, CAMK1G, NOTCH4, TFPI2, CHCHD7, NCOA3, CERS2, NDRG2, PRR5, ERF, TGFBR3, CDC25A, ALPK2, RASSF3, PARP1, ELF4, FOXC1, ATMIN, ELF3, PLK5, PPM1L, PER2, NUAK1, NINJ1, ARMC5, PLCE1, TNFRSF17, ATP5F1B, BCL6B, UNC5D, PTPN12, MYH9, LASP1, TMEFF2, GGNBP2, SSX1, ZMYND10, KDM6A, RAD50, VEZT, TET2, WAC, MYB, CSMD1, LZTR1, DUSP7, ECT2L, ZNF668, EPHB1, STX2, MORC4, FOXQ1, IRX1, GRM3, MYD88, FOXD3, NCOA5, AZGP1, COP1, PRKCH, CDC6, MAP2K1, FGF3, CDC14A, PPP2R1B, CSNK2B, CLTCL1, PTPN6, MSH2, FOXO1, IGF1R, XRCC3, CMTM3, PARP3, NUPR1, USP1, CDH13, TTC4, MBD1, RASL10A, ANP32A, MT1G, PDS5B, MYBBP1A, WT1, FAM131B, PTPN23, CHD8, TGFBR2, PER1, THBS1, SULT1A1, PAX3, CHST10, HSPB7, MYBL1, MAST1, CSNK1E, SGMS1, AFAP1L2, ASXL1, MOB1B, TBX5, PAX5, POU6F2, MVK, GBA1, RBM38, EREG, EXTL3, PTPRJ, TMPRSS2, PLCG2, EMP1, PDP1, TNFRSF18, SPEN, GPX3, CCN2, PPP2R5C, CBFA2T3, MGMT, SERPINA1, MAML2, CHIC2, HSP90AA1, SRPK2, ZFP82, AFF3, LIMD1, PTPN1, ZBTB16, STRN, ALPI, FSTL1, RHEB, ZNF366, ALPP, DNAJC11, SERPINB13, PPP1CC, EHD3, ITGB1, HIRA, EPB41L3, POU2F2, MSMB, CHFR, TRB, ST13, GPC3, PTPRC, RAD51D, FNBP1, CSNK1G2, EPHA3, IRF8, LEPR, MYC, ECRG4, FBXO32, TAT, USP33, NSD2, PPP1R3D, ZNF521, CAMK2B, EPS15, BCL2L2, CYP3A5, GPC5, TP53INP1, THSD1, PLA2G7, RBMS3, EXT2, RABEP1, PLD2, CHD4, CBLC, VANGL2, SETBP1, TRIM32, NDN, RPRM, ARMC10, ARID2, RAD17, TIMM17A, FGF12, IDH2, TSHR, LYL1, SCUBE2, BRMS1, PMS1, GAS1, PTEN, NFIB, KRAS, RALGDS, TNFSF12, FHL1, ASS1, TPM4, ARID1B, PHOX2A, HMGA1, YPEL3, TFPT, NR0B2, HSPA5, CDKN2A, NEDD4L, PRDX3, IGL, CREB3L1, HSPH1, STARD13, GSTT1, FLCN, GPRC5A, CUL4A, SUZ12, TNK1, HLF, ARID5B, RFC1, ITK, HOXA13, TP53BP1, CSRNP1, TRAF7, CTNNA3, THBS2, KIF5B, BRCA2, PDCD5, RAD51C, CRTC1, PYCARD, PLSCR1, CDC25B, FZD1, INPPL1, CDKN1C, EIF2S2, NRAS, MTSS1, GOPC, SND1, BRD3, SEMA3B, H4C5, CAT, KNL1, FEV, FBXO25, ALCAM, DIABLO, BRINP1, NCOA4, IQGAP2, TSC2, RACK1, SOX10, ALK, CASP8, MYO1A, CEBPA, PTPN13, DOK2, NUMA1, MME, KDR, SZRD1, ALOX12B, PRDM16, AR, CEP43, CHEK2, AIF1, ID4, TFF3, CFLAR, BAX, AREG, HOXA9, CDH11, ABCC2, MAPK14, AFF4, RRAS, RBMX, HNF1A, SPECC1, SIRT2, SYK, RBM10, SMAD4, TFE3, RPTOR, PLA2G2A, GORAB, DND1, KDM3A, MLLT1, ARHGAP35, TFEB, BTG3, SLC25A13, NACA, TENT5C, ZNF382, ZBTB4, ACSL3, NPM1, RAP1A, PLEKHO1, SCYL1, HOXD11, CAVIN3, CYP27B1, TP63, TXNIP, PBK, ABCB11, RHOH, UNC5B, ABCC1, MTAP, CAMK2A, TET1, RTN4IP1, PRKCB, RAD54L, CST6, RANBP17, DLC1, PRDM4, JAK3, SNX25, MEF2A, PRDM2, SGK1, CD274, CYB5A, LHX4, ABI2, EEF1A1, MRE11, RNF111, FGF7, KDM8, NRSN2, ZYX, ING1, DDX11, CTDSP2, FBP1, CYGB, PRKAA1, COPS5, DMBT1, DMD, FANCM, ASXL2, MST1, UBTF, GADD45G, NRCAM, IDH1, ESRRB, NHERF1, EPPK1, TFAP2A, KMT2C, RBL2, NSD1, RASSF4, CCNDBP1, RASSF2, NOP53, LIFR, TSLP, ADAMTS18, THY1, CEACAM1, POU2AF1, MINPP1, NEURL1, CIZ1, ABL1, EHF, EIF3A, CRKL, HIP1, SLFN11, MN1, MAPK10, ETV1, HPGD, NFKBIE, HIPK2, H3-3B, SPINK7, MECOM, PACRG, TUSC3, NTRK1, MYO5A, ETV6, TNFRSF12A, ALOX15, IGH, ABI1, EPHA5, RB1CC1, MARK2, WNK1, HTRA1, SOX2, CIC, BCL3, BCL11A, CDH1, IKZF2, NRBP1, FKBP5, PLA2R1, LMO2, STAG2, SLX4, NIBAN2, PARP2, RAB1A, ZNF185, CADM3, NOTCH2, TRIM3, NRG1, STIL, TP53BP2, XPO1, IGFBPL1, BTG4, IFI16, FBXO11, NFKB1, CAMK2N1, DSP, CNOT3, SYNPO2, CAMK4, SERPINB5, GLS2, SPTBN1, RBM15, SS18L1, MAP2K7, HMOX1, BACH1, MNX1, MTIF2, PLAGL1, CTLA4, HSPD1, NUP98, BLM, CKS1B, CNKSR1, KLF10, XRCC4, FUS, PRKACG, CYB5R2, PDAP1, SKP2, STYX, SOX11, CEBPD, CDK9, PHOX2B, TAL2, CBL, CASP5, B4GALT1, TNFRSF10A, ZDHHC2, MAOB, HMGA2, RPS19, ERCC5, PHB2, THRAP3, KISS1, MTOR, HCAR2, TCEAL7, PPP2R5E, PRRX1, TMF1, MMP9, CDH17, BASP1, RPA4, ARL6IP5, MYLK, RAC3, SOCS3, PARK7, PLCG1, DDIT3, AKT3, ATAD5, PTPN11, SMARCE1, NOL7, KDM3B, TRIM31, FAT1, RAC1, NPRL2, DNM2, FCGR3A, GKN1, TSPAN13, MET, PICALM, FOXO6, MAPK1, PPP3CC, SMARCD1, HLA-A, MTM1, PLD1, TCF12, TRIM13, RPS6KB2, UBR5, POLD1, PWWP2A, NFYB, FGFR1, MFSD2A, MT1F, BUB1B, DDB2, PLCD1, UNC5A, TOP3B, MPL, DOK3, ADPRH, BCL11B, CREM, PAIP2, PIERCE2, RANBP2, ZFP36, PROX1, PDGFRL, PPP2R5D, NUP153, STK38L, LCK, LAT2, LCP1, HOPX, AURKA, ZRANB3, POLI, SBDS, BANP, DSC3, RECQL4, CDKN1B, GADD45GIP1, SETDB1, PDCD2L, PAX4, WNT7A, PLAAT3, IL21R, PTPRZ1, PHLDA2, PCSK7, TUSC1, LEFTY1, PPARA, PIK3CG, PML, SFRP4, FIP1L1, FOXO3, ZMYM2, FANCD2, NAB2, DUSP4, DNMT1, OSCP1, IRF1, DIS3L2, EGF, FBLN1, CHD1, SUFU, MALT1, PLAAT4, MEN1, TPR, KAT7, AXIN1, PPP3CB, AGR2, FOXO4, BAK1, PRKDC, IGBP1, NFKB2, AFDN, EYA4, RAD23B, CFTR, PCDH10, HSPB1, PAFAH1B2, POT1, APOL2, CDK7, CIITA, PRKAG1, EXTL1, RPS6KA2, RECK, CUL5, HIF1A, PTPA, BECN1, MAP3K8, GPS2, AIMP2, TMPRSS6, MYH11, GNMT, RMI1, KAT2B, AKAP12, IKBKB, SDHB, UHRF2, UROD, USP6, ECT2, DCN
